Gene lists read by software from the paper's tables and supplementary files (Rummagene). Names were converted to human gene symbols, whatever the organism studied; row order is not kept.

Genes (8): DHODH GPX4 AIFM2 SLC11A2 FOXO1 SLC7A11 GAPDH GDF2
Column: mmc1.docx-0-Genes

Paper: PMC12766217
